Source: Rummagene, which extracts columns of genes from supplementary tables. Genes are given as human symbols even where the study used another organism, and not in the table's order.

Genes (7): KRT4, KRT9, KRT10, KRT1, KRT7, KRT3, KRT5
Column: Table_7.xlsx-Sheet1-Table_S7_The_primers_of_10_SNP-based_KASP_markers
Caption: SNP sites suitable for KASP and then developed 10 evenly distributed KASP markers ( **Table S7**)  Click here for additional data file

Paper: PMC10200878
